Paper: PMC7933965
Gene lists read by software from the paper's tables and supplementary files (Rummagene). Names were converted to human gene symbols, whatever the organism studied; row order is not kept.

Column: JCMM-25-2572-s004.xlsx-Sheet1-Gene_Symbol
Caption: the top 10 up‐regulated circRNAs and top 10 down‐regulated circRNAs are presented in Appendix **S4**  Appendix S4  Click here for additional data file
Genes (16): ATRX, BTBD7, CTNND2, DHX40, EBF1, FAT1, ICA1, LYPLAL1, MYH7, NBEA, NHLRC2, PDE1C, PKN2, SEC23A, TTN, ZNF670

Column: JCMM-25-2572-s006.xlsx-DCM_VS_Ctrl-gene
Caption: mRNAs and 66 down‐regulated mRNAs, respectively (details on the mRNAs are presented in Appendix **S6**)  Appendix S6  Click here for additional data file
Genes (119): ABI3, AGER, AGPAT4, AMOT, ANP32E, AP1S2, APOB, APOL3, APOLD1, AQP1, ARL1, ARL4D, ARMC7, ASPH, BTBD1, BTLA, CA4, CAAP1, CALHM5, CALM3, CCDC127, CCDC85B, CCN1, CCSER1, CD84, CDC42EP1, CDC42EP4, CEP20, CFL2, CIRSR, CRCP, CSDE1, DCAF6, DDR1, DKK3, DNAJC28, DPY19L2, DUSP8, E2F3, EGR1, EMP2, F11R, FCMR, FGF5, FYB2, GIMAP6, GLDN, GLUD2, H3C6, HES4, HLA-DOA, HSPA1B, ID3, KIAA1671, KIFBP, LCORL, MAF, MAK16, MARCKS, MEAF6, MIDN, MINPP1, MLIP, MLST8, MYCT1, NPR3, NRL, PAAF1, PAK1, PATL2, PBX2, PDRG1, PDZD4, PELI1, PIK3CG, PKIA, PLCB3, PSMB2, RBM47, RHBDL2, RHOB, RIC3, RIDA, RNASE1, RNF146, RPAP2, RRP15, RSAD2, S100A16, SGPP2, SH3BGR, SH3TC2, SINHCAF, SKA2, SKA3, SNX21, SOX4, SOX7, SP140, SPRY1, TBC1D25, THBD, TKT, TLNRD1, TMEM67, TOMM22, TRAM2, TRIM68, TSPAN6, UBE2H, UFL1, USP46, VWA1, XAF1, XRCC2, ZNF160, ZNF625, ZNF670, ZNF805

Column: JCMM-25-2572-s006.xlsx-DCM_VS_Ctrl-gene_id
Caption: mRNAs and 66 down‐regulated mRNAs, respectively (details on the mRNAs are presented in Appendix **S6**)  Appendix S6  Click here for additional data file
Genes (117): ABI3, AGER, AGPAT4, AMOT, ANP32E, AP1S2, APOB, APOL3, APOLD1, AQP1, ARL1, ARL4D, ARMC7, ASPH, BTBD1, BTLA, CA4, CAAP1, CALHM5, CALM3, CCDC127, CCDC85B, CCN1, CCSER1, CD84, CDC42EP1, CDC42EP4, CEP20, CFL2, CIRSR, CRCP, CSDE1, DCAF6, DDR1, DKK3, DNAJC28, DPY19L2, DUSP8, E2F3, EGR1, EMP2, F11R, FCMR, FGF5, FYB2, GIMAP6, GLDN, GLUD2, HES4, HLA-DOA, HSPA1B, ID3, KAT14, KIAA1671, KIFBP, LCORL, MAF, MAK16, MEAF6, MIDN, MINPP1, MLIP, MLST8, MYCT1, NPR3, NRL, PAAF1, PAK1, PATL2, PBX2, PDRG1, PDZD4, PELI1, PIK3CG, PKIA, PLCB3, PSMB2, RBM47, RHBDL2, RHOB, RIC3, RIDA, RNASE1, RNF146, RPAP2, RRP15, RSAD2, S100A16, SGPP2, SH3BGR, SH3TC2, SINHCAF, SKA2, SKA3, SNX21, SOX4, SOX7, SP140, SPRY1, TBC1D25, THBD, TKT, TLNRD1, TMEM67, TOMM22, TRAM2, TRIM68, TSPAN6, UBE2H, UFL1, USP46, VWA1, XAF1, XRCC2, ZNF160, ZNF625, ZNF805

Column: JCMM-25-2572-s003.xlsx-mRNA_primer-Gene_name
Caption: linear RNAs with the same sequence. All the primers used are presented in Appendix **S3**  Appendix S3  Click here for additional data file
Genes (7): CCN1, CFL2, EGR1, FGF5, GAPDH, MLIP, NPR3
